Paper: PMC13685669
Source: Rummagene, which extracts columns of genes from supplementary tables. Genes are given as human symbols even where the study used another organism, and not in the table's order.

Column: JCSM-17-e70410-s001.docx-0-Nearest_gene
Genes (35): ANAPC10, CABLES1, CD79B, CDK6, CEP120, CRTC1, DCST2, ESR1, FTO, GCKR, GDF5, GIPC2, HHIP, IGF1R, IGF2BP1, ILRUN, IRS1, KDM2A, KLHL29, L3MBTL3, LCORL, MC4R, PAPPA, PLAG1, PLCD3, PTCH1, RBL2, SBF2, SCMH1, SEC16B, SPRY2, TMEM18, TRA2B, ZBTB38, ZBTB7B
